Paper: PMC12808759
Gene lists read by software from the paper's tables and supplementary files (Rummagene). Names were converted to human gene symbols, whatever the organism studied; row order is not kept.

Column: 41467_2025_67256_MOESM3_ESM.xlsx-Library-sgRNA1_Approved_Symbol
Genes (488): AARD, ACTL6A, ACTR6, ADAD1, ADAM2, ADCY8, AGO2, ALYREF, ANAPC4, ANAPC5, ANKRD30A, ANTXRL, ANXA13, AP2S1, ARCN1, ARID1A, ASAP1, ASB17, ASF1A, ATAD2, ATP6V0D1, ATP6V1G3, BCL2L1, BMP10, BOP1, BPIFC, BRAF, BRCA1, BRIX1, BSND, C1orf146, C8orf76, CACNG2, CACNG3, CATSPER4, CCDC172, CCL1, CCNK, CCT3, CCT4, CCT6A, CCT7, CCT8, CDC40, CDC5L, CDCP2, CHMP2A, CHRAC1, CNOT7, COL14A1, COL22A1, COLEC10, COPA, COPB1, COPB2, COPE, COPS4, COPS6, COPS8, COPZ1, COX10, CPSF2, CPSF3, CSE1L, CSH1, CSHL1, CSK, CSN2, CSN3, CST4, CSTL1, CYLC2, DAZL, DCAF8L1, DDB1, DDX18, DDX21, DDX4, DDX46, DDX54, DEFB104A, DEFB123, DEFB129, DENND3, DEPTOR, DERL1, DKC1, DMRTB1, DMRTC2, DNAAF11, DNAJC19, DRGX, DSCC1, DYNC1H1, DYNC1I2, DZIP1L, EEF2, EFCAB3, EFR3A, EGFR, EGR4, EIF2B2, EIF2B3, EIF2B4, EIF2S2, EIF3A, EIF3B, EIF3C, EIF3D, EIF3F, EIF3G, EIF3H, EIF3I, EIF4A3, EIF4E, EIF5B, EIF6, ENPP2, ERBB2, ERH, ETF1, EXT1, F9, FAM135B, FAM47B, FAM50A, FAM91A1, FBXO32, FDPS, FER1L6, FEZF1, FNDC7, FRMD7, FTSJ3, GABPA, GAR1, GEMIN2, GHSR, GKN2, GLRA1, GLRA2, GML, GNL3, GPR20, GRB2, GSDMC, GSTA5, GTF3C4, HAS2, HAUS1, HAUS7, HCRTR2, HDAC1, HEATR1, HHLA1, HNRNPC, HNRNPK, HNRNPL, HNRNPM, HNRNPU, HOXD12, HSFY1, HSPA9, HSPE1, HTR1A, HTR3C, IARS2, IFNA16, IFNA21, IFNA4, IFNA5, IFNK, IFNW1, IGF1R, IL3, IL36B, IMP4, INCENP, INS, INSL5, INTS6L, INTS9, ISCU, KAT6A, KCNK9, KCNQ3, KDM3A, KHDRBS3, KIF2B, KLHL38, KLK12, KPNB1, KRT33A, KRTAP10-10, KRTAP10-2, KRTAP10-4, KRTAP10-6, KRTAP10-8, KRTAP10-9, KRTAP13-2, KRTAP13-3, KRTAP19-3, KRTAP23-1, KRTAP4-12, KRTAP4-4, KRTAP9-2, LARS2, LHX5, LIN28A, LSM4, LSM6, LUC7L3, LYZL2, MAL2, MAP2K1, MAPK1, MARCHF5, MED14, MED30, MEP1A, MEPE, MRGPRD, MRGPRX1, MRPL13, MS4A13, MTBP, MTFMT, MTNR1B, MTSS1, MYC, NAA10, NAA38, NANOGNB, NAPA, NAPG, NCBP1, NDRG1, NDUFB9, NEDD8, NF1, NF2, NLRP4, NMS, NPHS2, NSMCE2, NTAQ1, NUDT21, NUP133, NUP205, NUP54, NUTF2, NXF1, OC90, OPA1, OPALIN, PABPN1, PAFAH1B1, PANX3, PARP1, PAX1, PCBP2, PDCL2, PDE6H, PFDN2, PFN1, PHB1, PHB2, PHF20L1, PHF5A, PHLDA2, PIWIL3, PLAGL2, POLR1B, POLR2D, POLR2F, POLR2I, POP5, POTED, POU3F4, POU5F1B, PRAMEF1, PRAMEF2, PRAMEF7, PRB1, PRB4, PREB, PRMT1, PRPF18, PRPF19, PRPF31, PRPF38A, PRSS55, PSMA1, PSMA2, PSMA3, PSMA4, PSMB2, PSMB3, PSMB5, PSMB6, PSMC1, PSMC2, PSMC3, PSMC4, PSMD1, PSMD12, PSMD13, PSMD2, PSMD4, PSMD7, PTK2, PTP4A3, RAD21, RAN, RBM14, RBM17, RBM22, RBM25, RBMX, RBPJL, REDIC1, RFX6, RHOXF2, RNASE12, RNF139, RPA1, RPA2, RPE65, RPL10A, RPL11, RPL12, RPL13, RPL13A, RPL14, RPL18, RPL18A, RPL19, RPL23A, RPL24, RPL26, RPL27, RPL3, RPL30, RPL31, RPL32, RPL34, RPL35, RPL35A, RPL36, RPL37, RPL37A, RPL38, RPL4, RPL6, RPL7, RPL7A, RPLP0, RPLP2, RPN2, RPP38, RPP40, RPS11, RPS12, RPS13, RPS14, RPS15, RPS15A, RPS18, RPS19, RPS20, RPS24, RPS25, RPS27A, RPS3, RPS4X, RPS5, RPS6, RPS7, RPS8, RPS9, RPSA, RRM1, RTF1, RUVBL1, RUVBL2, S100A7A, S100G, SACK1A, SAGE1, SAMD12, SDAD1, SF3A1, SF3A2, SF3B2, SF3B3, SF3B4, SF3B5, SIRPB1, SLA, SLC30A8, SLC39A12, SLC45A4, SMARCA2, SMC3, SNRNP200, SNRNP27, SNRPB, SNRPD1, SNRPD2, SNTB1, SNW1, SON, SPINK14, SQLE, SRBD1, SRCAP, SRFBP1, SRRT, SRSF1, SSX3, ST3GAL1, STAG1, STATH, STK11, SUPT5H, SUPT6H, SUPV3L1, TAAR1, TAF2, TAS2R39, TAS2R42, TAS2R43, TAS2R46, TAS2R50, TATDN1, TBC1D31, TBCE, TCERG1, TFAP2D, TFIP11, TG, TGIF2LY, TIMM10, TMEM225, TMEM65, TMEM71, TMPRSS11F, TNFRSF11B, TOMM40, TP53, TPTE, TRAPPC9, TRIB1, TRIM43, TRIM48, TRIM49, TRPS1, TSEN2, TSHB, TSPY1, TTC7A, TUBA1B, TUBB, TUBGCP2, TYW2, U2AF2, UBA1, UBB, USP39, UTP23, VCP, WASHC5, WDR12, WDR33, WFDC11, WFDC9, XAB2, XKR7, YBX3, YY1, ZC3H18, ZCCHC13, ZFAT, ZHX1, ZHX2, ZIM3, ZNF207, ZNF572

Column: 41467_2025_67256_MOESM3_ESM.xlsx-Library-sgRNA2_Approved_Symbol
Genes (517): AARD, ACTL6A, ACTR6, ADAD1, ADAM2, ADCY8, AGO2, AKT1, AKT2, ALYREF, ANAPC4, ANAPC5, ANKRD30A, ANTXRL, ANXA13, AP2S1, APC, ARCN1, ARID1A, ARID1B, ASAP1, ASB17, ASF1B, ATAD2, ATM, ATP6V0D1, ATP6V1G3, ATR, BCL2, BCL2L1, BMP10, BOP1, BPIFC, BRAF, BRD4, BRIX1, BSND, C1orf146, C8orf76, CACNG2, CACNG3, CATSPER4, CCDC172, CCL1, CCNK, CCT3, CCT4, CCT6A, CCT7, CCT8, CDC40, CDC5L, CDCP2, CDK4, CDK6, CHEK1, CHMP2A, CHRAC1, CNOT8, CNPY2, COL14A1, COL22A1, COLEC10, COPA, COPB1, COPB2, COPE, COPS4, COPS6, COPS8, COPZ1, COX10, CPSF2, CPSF3, CSE1L, CSH1, CSHL1, CSK, CSN2, CSN3, CST4, CSTL1, CTNNB1, CYLC2, DAZL, DCAF8L1, DDB1, DDX18, DDX21, DDX4, DDX46, DDX54, DEFB104A, DEFB123, DEFB129, DENND3, DEPTOR, DERL1, DKC1, DMRTB1, DMRTC2, DNAAF11, DNAJC15, DNMT1, DNMT3B, DRGX, DSCC1, DYNC1H1, DYNC1I2, EEF2, EFCAB3, EFR3A, EGFR, EGR4, EIF2B2, EIF2B3, EIF2B4, EIF2S2, EIF3A, EIF3B, EIF3C, EIF3D, EIF3F, EIF3G, EIF3H, EIF3I, EIF4A3, EIF4E, EIF5B, EIF6, ENPP2, ERBB2, ERH, ETF1, EXT1, F9, FAM135B, FAM47B, FAM50B, FAM91A1, FBXO32, FDPS, FER1L6, FEZF1, FNDC7, FRMD7, FTSJ3, GABPA, GAR1, GEMIN2, GHSR, GKN2, GLRA1, GLRA2, GML, GNL3, GPR20, GRB2, GSDMC, GSTA5, GTF3C4, HAS2, HAUS1, HAUS7, HCRTR2, HDAC2, HEATR1, HHLA1, HNRNPC, HNRNPK, HNRNPL, HNRNPM, HNRNPU, HOXD12, HSFY1, HSPA9, HSPE1, HTR1A, HTR3C, IARS2, IFNA16, IFNA21, IFNA4, IFNA5, IFNK, IFNW1, IGF1R, IL3, IL36B, IMP4, INCENP, INS, INSL5, INTS6, INTS9, ISCU, ISL1, JAK1, KAT6B, KCNK9, KCNQ3, KDM3B, KHDRBS3, KIF2B, KLHL38, KLK12, KPNB1, KRAS, KRT33A, KRTAP10-10, KRTAP10-2, KRTAP10-4, KRTAP10-6, KRTAP10-8, KRTAP10-9, KRTAP13-2, KRTAP13-3, KRTAP19-3, KRTAP23-1, KRTAP4-12, KRTAP4-4, KRTAP9-2, LARS2, LHX5, LIN28A, LSM4, LSM6, LUC7L3, LYZL2, MAL2, MAP2K1, MAP2K2, MAPK1, MAPK3, MCL1, MDM2, MED14, MED30, MEP1A, MEPE, MRGPRD, MRGPRX1, MRPL13, MS4A13, MTBP, MTFMT, MTNR1B, MTSS1, MYC, MYCN, NAA10, NAA38, NANOGNB, NAPA, NAPG, NCBP1, NDRG1, NDUFB9, NEDD8, NF2, NLRP4, NMS, NPHS2, NSMCE2, NTAQ1, NUDT21, NUP133, NUP205, NUP54, NUTF2, NXF1, OC90, OPA1, OPALIN, PABPN1, PAFAH1B1, PANX3, PARP1, PARP2, PAX1, PCBP2, PDCL2, PDE6H, PFDN2, PFN1, PHB1, PHB2, PHF20L1, PHF5A, PHLDA2, PIK3CA, PIWIL3, PLAGL2, POLR1B, POLR2D, POLR2F, POLR2I, POP5, PORCN, POTED, POU3F4, POU5F1B, PRAMEF1, PRAMEF2, PRAMEF7, PRB1, PRB4, PREB, PRMT1, PRMT5, PRPF18, PRPF19, PRPF31, PRPF38A, PRSS55, PSMA1, PSMA2, PSMA3, PSMA4, PSMB2, PSMB3, PSMB5, PSMB6, PSMC1, PSMC2, PSMC3, PSMC4, PSMD1, PSMD12, PSMD13, PSMD2, PSMD4, PSMD7, PTK2, PTP4A3, PTPN11, RAD21, RAF1, RAN, RBM14, RBM17, RBM22, RBM25, RBMX, RBPJL, REDIC1, RFX6, RHOXF2, RNASE12, RNF139, RPA1, RPA2, RPE65, RPL10A, RPL11, RPL12, RPL13, RPL13A, RPL14, RPL18, RPL18A, RPL19, RPL23A, RPL24, RPL26, RPL27, RPL3, RPL30, RPL31, RPL32, RPL34, RPL35, RPL35A, RPL36, RPL37, RPL37A, RPL38, RPL4, RPL6, RPL7, RPL7A, RPLP0, RPLP2, RPN2, RPP38, RPP40, RPS11, RPS12, RPS13, RPS14, RPS15, RPS15A, RPS18, RPS19, RPS20, RPS24, RPS25, RPS27A, RPS3, RPS4X, RPS5, RPS6, RPS7, RPS8, RPS9, RPSA, RRM1, RTF1, RUVBL1, RUVBL2, S100A7A, S100G, SACK1A, SAGE1, SAMD12, SDAD1, SF3A1, SF3A2, SF3B2, SF3B3, SF3B4, SF3B5, SIRPB1, SLA, SLC30A8, SLC39A12, SLC45A4, SMAD4, SMARCA4, SMC3, SNRNP200, SNRNP27, SNRPB, SNRPD1, SNRPD2, SNTB1, SNW1, SON, SPINK14, SQLE, SRBD1, SRC, SRCAP, SRFBP1, SRRT, SRSF1, SSX3, ST3GAL1, STAG2, STATH, STK11, STX4, SUPT5H, SUPT6H, SUPV3L1, TAAR1, TAF2, TAS2R39, TAS2R42, TAS2R43, TAS2R46, TAS2R50, TATDN1, TBC1D31, TBCE, TCERG1, TFAP2D, TFIP11, TG, TGIF2LY, TIMM10, TMEM225, TMEM65, TMEM71, TMPRSS11F, TNFRSF11B, TOMM40, TPTE, TRAPPC9, TRIB1, TRIM43, TRIM48, TRIM49, TRPS1, TSEN2, TSHB, TSPY1, TTC7B, TUBA1B, TUBB, TUBGCP2, TYW2, U2AF2, UBA1, UBB, USP39, UTP23, VCP, WASHC5, WDR12, WDR33, WEE1, WFDC11, WFDC9, WRN, XAB2, XKR7, YAP1, YY1, ZC3H18, ZCCHC13, ZFAT, ZHX1, ZHX2, ZIM3, ZNF207, ZNF572
